Gene lists read by software from the paper's tables and supplementary files (Rummagene). Names were converted to human gene symbols, whatever the organism studied; row order is not kept.

Genes (5): PANK2, SGCE, THAP1, TOR1A, VPS16
Column: ACN3-12-1660-s001.pdf-0-Gene

Paper: PMC12343328
